Paper: PMC4695031
Source: Rummagene, which extracts columns of genes from supplementary tables. Genes are given as human symbols even where the study used another organism, and not in the table's order.

Column: oncotarget-06-27865.nxml--Biomarkers
Caption: Table **6**  Dilution, source, staining of antibodies and cut off usedProgression biomarkersNHERF1TWIST1Claudin 1DNA repair mechanism biomarkersBRIT1SWI5BRCA1PARP1Angiogenesis biomarkersVEGFR1VEGFHIF-1αMVDBreast staminal cell biomarkersCD44CD24
Genes (11): CD24, VEGFA, MVD, CD44, BRCA1, FLT1, PARP1, TWIST1, MCPH1, NHERF1, SWI5
